Paper: PMC10928627
Gene lists read by software from the paper's tables and supplementary files (Rummagene). Names were converted to human gene symbols, whatever the organism studied; row order is not kept.

Column: tcr-13-02-975-supplementary.pdf-0-Gene_name
Genes (15): SRP68, ZBED1, DPP8, LIMK2, DLGAP4, RGS10, HMGCR, IDH1, RNF14, MINPP1, NAPG, MEAK7, SSNA1, TOR1A, UCK2

Column: tcr-13-02-975-supplementary.pdf-0-Unnamed_0
Genes (13): CCND1, UBP1, SMAD4, HSP90B1, EDEM1, KCTD10, CDR2L, GNAI2, ADAM10, AP3D1, COPB2, SYVN1, S100A4

Column: tcr-13-02-975-supplementary.pdf-2-Gene_name
Genes (34): CHPF2, GNA12, YAP1, TIMP2, SLC39A6, RAP1B, NPTN, MRC2, ACTR2, CDC50A, P3H4, ROBO1, RPN1, MORF4L2, BCAT1, YKT6, PRRX1, SIPA1L1, P3H1, SEC24D, SEC23A, RPN2, TTYH3, IBTK, WWC2, SGCB, CHSY1, TANC1, BPNT2, IGF1R, SLC2A10, COPB1, FRMD6, ATP2A2

Column: tcr-13-02-975-supplementary.pdf-3-Gene
Genes (9): TCEAL9, FKBP10, BCAT1, COL5A2, SEC23A, FNDC3B, CCND1, ADAM10, INHBA
